Gene lists read by software from the paper's tables and supplementary files (Rummagene). Names were converted to human gene symbols, whatever the organism studied; row order is not kept.

Genes (319): AARS1, ABAT, ACACA, ACACB, ACADVL, ACBD3, ACLY, ACTB, ACTBL2, ACTG1, ACTN4, ACTR3, AGR2, AHCY, AHNAK, AK1, AK2, ALDH18A1, ALDH1A1, ALDOA, ANXA2, ANXA4, ANXA5, ANXA6, ANXA7, APEX1, API5, APRT, ARF3, ARHGDIA, ARPC2, ATIC, ATP5F1A, ATP6V1A, BLVRB, CA2, CAD, CAND1, CAPNS1, CAPZA1, CBR3, CBX3, CCAR2, CCT2, CCT3, CCT4, CCT5, CCT7, CCT8, CFL1, CKB, CLIC1, CLIC3, CLTC, CNOT12, COPA, COPG1, CORO1A, CORO1B, CPNE3, CRABP2, CS, CSE1L, CSTB, CTNNA1, CTNND1, CTTN, CYFIP1, DARS1, DCPH1, DCXR, DDX39A, DDX3X, DDX46, DDX5, DENR, DHX9, DLD, DNA2, DSP, DUT, DYNC1H1, DYNC1I2, EEF1A1, EEF1D, EEF1G, EEF2, EIF2S1, EIF3C, EIF4A1, EIF4H, EIF5A, ELAVL1, EMC4, ENO1, EPPK1, ETFA, ETFB, FASN, FBP1, FBP2, FKBP4, FLNA, FLNB, FUBP1, FUBP3, G6PD, GALK1, GANAB, GAPDH, GET3, GFPT1, GOT1, GPI, GSN, GSTM3, GSTO1, H1-4, H1-5, H2AC8, H2BC12, H3C12, H4C16, HADH, HADHA, HDAC1, HELZ, HK1, HLCS, HNRNPA2B1, HNRNPA3, HNRNPAB, HNRNPD, HNRNPH1, HNRNPK, HNRNPL, HNRNPM, HNRNPU, HP1BP3, HSD17B10, HSP90AA1, HSP90AB1, HSP90B1, HSPA1A, HSPA8, HSPA9, HSPB1, HSPD1, IDH1, IDH2, ILF3, INTS3, IQGAP1, KHSRP, KIF5B, KPNB1, LAGE3, LAP3, LASP1, LDHA, LGALS3, LMNA, LRPPRC, LSM2, LSS, LUC7L, LUC7L2, LXN, MAP4K4, MARCKSL1, MAT2A, MCCC1, MCCC2, MCM7, MDH2, MIF, MMS19, MTHFD1, MYH14, MYH9, MYO6, NHERF1, NLRP5, NME2, NPEPL1, NPEPPS, NPM1, NSDHL, NUCLEOLIN, OGDH, OLA1, P4HB, PABPC1, PAFAH1B3, PAICS, PARK7, PC, PCCA, PCCB, PDCL3, PDIA3, PDIA4, PDIA6, PEBP1, PFKL, PFN1, PGAM2, PGD, PGK1, PITRM1, PKM, PLEC, PMPCB, PPIA, PPIB, PPM1G, PPP2R1A, PRDX1, PRDX2, PRDX5, PRDX6, PRMT6, PRSS1, PSMA6, PSMB1, PSMC2, PSMD2, PSME1, PSME2, PTBP1, PYGB, QARS1, RAB10, RAB5C, RACK1, RARS1, RBBP7, RBM25, REEP5, RNH1, RPL11, RPL12, RPL13A, RPL18A, RPL22, RPL27A, RPL29, RPL3, RPL32, RPL34, RPL37A, RPL4, RPL6, RPL7, RPLP0, RPLP1, RPS12, RPS19, RPS2, RPS25, RPS3, RPS4X, RPS5, RPS8, RRBP1, RTCB, RUVBL2, S100A11, SARS1, SDHA, SEC13, SEC31A, SELENBP1, SF3A2, SF3B3, SLC25A24, SLC25A5, SLC25A6, SND1, SNRNP70, SNRPB, SPR, SRM, SRP68, SRRM2, SRSF1, SRSF3, SRSF6, STIP1, STRAP, SYNCRIP, TARS1, TCP1, TKT, TLN1, TPI1, TPT1, TRIM28, TUBA1A, TUBA1C, TUBB, TUBB4B, TUFM, TWF1, TXLNA, UBA1, UBE2K, UGDH, UPF2, VARS1, VCL, VCP, VDAC2, WDFY1, XRCC6, YWHAE, YWHAG, YWHAQ, YWHAZ
Column: CB-005-D4CB00111G-s004.xlsx-Profiled_proteins-Gene

Paper: PMC11352965
